Paper: PMC4947197
Gene lists read by software from the paper's tables and supplementary files (Rummagene). Names were converted to human gene symbols, whatever the organism studied; row order is not kept.

Column: JEV-5-31295-s006.xlsx-Sheet1-CellMiner_Address
Caption: Nanoparticle analysis sheds budding insights into genetic drivers of extracellular vesicle biogenesis  Click here for additional data file
Genes (315): NPPB, RTL8C, SRGAP2, CD151, ACTN1, PTTG1IP, DIP2C, MEGF8, HDLBP, RNF150, C1QTNF9B, RAB32, PPFIA4, H1-1, NUAK1, TBX19, SRSF12, DPPA4, RXFP1, SGCE, VXN, ANXA2, MEIS1, MXRA7, CDO1, AMOTL1, WWTR1, BMPR1B, DOCK7, ZNF723, CNN3, WWC2, RASSF8, FILIP1L, ACTG1, SEMA4F, UACA, FER, TMCC2, KIRREL1, FGF1, FRMPD4, RHBDL3, IGF2R, HYCC1, MGAT5B, SNTA1, RAPH1, HDAC9, CLEC2L, CDKL4, SYNE1, LUZP1, LRCH2, BCL2L2, AMPH, SNAPC1, ADGRL2, LATS2, MOXD1, P4HA1, OTUD7B, TRIM2, OR5P2, RGS7, SERPINA5, PHLDA3, AP2A2, SH3BP4, CALU, ARHGAP42, CPA4, UBE2F, PYGL, FKBP14, BNC2, P4HB, C2CD4A, GPR62, ANKRD9, ZYG11B, GRB10, OPHN1, ITGAV, ZNF679, SLC38A4, GIPC1, TCEAL4, DAPK3, SRGAP2C, CCDC149, IGF2BP2, CSRP1, DLG1, PTPN21, TTYH3, L1CAM, PHLDB1, CLIP4, TSPAN4, APBB1, RAI14, KCNJ2, TEAD1, TUBB2A, THAP8, SNX24, LGR4, TLCD5, HS3ST5, JAZF1, ZC3H12C, KIT, ANAPC11, TBX5, GAS2L3, PEA15, TCEAL3, EVA1A, NEK10, CALD1, TCEAL9, PXDC1, TLN2, SDC3, C1QTNF9, PPFIBP1, NAV1, MGARP, HMGA2, CAPRIN2, ARNT2, NEDD9, OBSL1, KLF12, CAMSAP2, SCRN1, TMEM45A, LARP6, KIAA1549L, ZNF880, EGLN1, NPHP3, UBASH3B, ZNF99, SPIRE1, EVI5, LYPD6, SHISA4, MAMLD1, ZNF358, ALS2, MID1, AAK1, CCDC9B, SMPD1, ERAS, WNK3, ZNF729, LAMB1, CNKSR3, VGLL4, ARHGDIA, NOX4, ENAH, DNAJB5, OPN1SW, MAPK8IP1, FBLN5, CFL2, COL25A1, RNF216, C1QTNF2, HGS, ANKRD6, FSTL1, TECPR2, MCRIP1, MAGED1, TMEM255A, CYTH3, ZNF735, AP1S2, EN1, KLHL29, PARVA, LOX, TP53INP2, PCDHGA12, MUC2, NCALD, FAM219A, MYO9B, LYPD6B, TENM2, LHFPL6, HIF1A, GATA4, GPRC5B, AFF4, STARD3NL, C1orf198, TIAM2, EVA1B, CPN2, SEC23A, DNAJB2, HDX, ATP2B4, SMARCA1, LMNTD1, CYB5R3, PLOD1, SEC14L1, GNAI1, ABCC8, MFGE8, SIN3B, ABL2, POLR2L, SFT2D2, HABP4, FAM9C, DNAJC18, BMPR2, PDGFRA, CDC42EP3, RTL8A, DZIP1L, ARL16, EXT2, MAB21L1, ZC2HC1A, MAP4K3, TCEAL5, DENND5A, ZNF404, PTPRJ, ANK2, MARCKS, TREH, ANGPTL5, MOK, EMP1, CFAP300, TPST1, CDC42BPB, VPS41, LOXL1, FERMT2, EHD3, SERPINA9, APIP, FAM229B, SLC8A1, C14orf132, LAMA4, NACAD, CST2, SCHIP1, UTRN, EIF2AK4, TMEM178A, LRP1, CD276, TUB, COTL1, FNDC3B, ST7, DGKB, LAMC1, RNF182, BICD1, PPP2R3A, GOLGA8M, DMD, PCDHGA11, CST1, SLC66A1, PSG4, DYNC1H1, UBTD2, CSH1, AHNAK2, SASH1, ZCCHC24, VGLL2, DENND2B, TIMP2, TOLLIP, TPM1, C11orf87, GSTA4, SUGCT, ANXA5, LPP, SMO, QSOX1, ATOSB, GPX8, DEGS1, CCDC107, PLS3, MCAM, YAP1, TSC22D2, SYDE1, HOXD3, TLL1, CPA2, PTPN14, GPR161, C8orf58, NPLOC4, TCEAL7

Column: JEV-5-31295-s009.xlsx-Sheet1-Unnamed_6
Caption: Nanoparticle analysis sheds budding insights into genetic drivers of extracellular vesicle biogenesis  Click here for additional data file
Genes (26): NEFM, AP4M1, RET, SLC26A2, NDUFA7, DNAH9, RPL3L, IDH2, POP7, SGCG, THBD, KMT2E, CACNA1E, HSPB8, FGF23, AP1S1, EPHX2, SCAMP5, LRG1, AQP9, KCNG2, PRKAR1B, FIS1, GNB2, WDR83, RYR2

Column: JEV-5-31295-s009.xlsx-Sheet2-Unnamed_6
Caption: Nanoparticle analysis sheds budding insights into genetic drivers of extracellular vesicle biogenesis  Click here for additional data file
Genes (27): DGKI, RYR2, CCL23, BET1, BCAT2, PTH2R, EGLN3, RAD9B, ASIC2, EPHX2, CASP2, DUSP9, POP7, NR1H4, HSPB8, PDE6C, BHMT, NEFM, ACP3, WDR83, IL20, PRKAR1B, TBXAS1, NAT1, AQP9, FGF23, ASTL

Column: JEV-5-31295-s002.xlsx-Sheet1-CellMiner_Address
Caption: Nanoparticle analysis sheds budding insights into genetic drivers of extracellular vesicle biogenesis  Click here for additional data file
Genes (298): FRG2C, PTTG1IP, JAZF1, CYB5R3, TAF7L, ATP6V1D, SSH1, ABL2, GPR161, CNN3, DAG1, PABPC5, ZCCHC24, ZNF880, SERPINA9, POLR2L, FCRLA, RBPMS2, H1-1, MECOM, TMEM255A, TMCC3, LAMC1, WNT7A, CPN2, HAPLN1, TIGD6, TMEM272, KPNA4, ARHGDIA, SGSH, CYTH3, AP1S2, ARHGEF33, RTL8C, CCND1, KCP, SEMA4C, PRCD, TUBB2A, MFGE8, ANK2, KCNIP3, PEA15, CSHL1, TSC22D2, RXFP1, RAB17, HIF1A, ARL8A, GLDC, SFT2D2, FGF1, DPPA4, UBE2F, CSRP1, ZYG11B, SMURF1, TMEM192, PPFIA4, MAPK8IP2, SRGAP2, TP53INP2, SLC66A1, STOX2, DNM1L, SEMA4F, SERPINA5, PYGL, NKIRAS1, SPIRE1, GNAI1, SDC3, NME5, ZNF723, LATS2, SLC30A8, SLC6A12, MRAS, IMMP2L, SNX9, ZNF600, ETNK2, ECSCR, SGIP1, RAPH1, ACOT12, SRSF12, ANKRD6, ZNF610, GMPR, THAP8, RHOQ, L1CAM, GPR62, GXYLT1, C14orf132, PXDC1, CAMK1G, ID4, PGBD5, KRT27, TLL1, NPLOC4, PPP3CC, TMCC2, DOCK7, ATP6V0D2, HMGA2, KIT, AFAP1L2, NOX4, CPNE5, SCN7A, FAM9C, SNTA1, TBC1D16, ZFYVE9, PIWIL2, MOXD1, KIRREL1, SLC25A30, CFL2, NACAD, HEBP1, PMP2, LRCH2, C1QTNF9B, PAEP, MAP1LC3C, NPPB, PLOD1, NPC2, MXRA7, PARD6G, HOXD3, NOS1, SCGB1D2, SHROOM2, CAPRIN2, RAB5B, ZNF648, WASL, TLN2, MYO9B, C1orf198, FAM178B, HGS, ANKRD9, TCEAL5, WIPI1, TBX19, GARIN1A, MCRIP1, MBL2, SIN3B, ZNF99, EIF2AK4, STX7, ITGA7, CALD1, GPRC5B, SLC35B3, PARD3B, DIP2C, HES2, ANGPTL2, CORO6, PRTG, HDAC9, CNIH3, SH3BP4, EVA1B, NEDD9, LRRN4CL, TPST1, LYPD6, LRGUK, FCER1G, SHISA4, FGF18, CTH, FAXC, C18orf32, NCALD, HDAC11, GAS2L3, SOX17, C1orf146, PLS3, TECPR2, GOLGA4, SUGCT, WDR91, C8orf58, SMO, SLC37A3, EGLN1, PPP2R3A, ALS2, BMPR1B, ST7, PLCZ1, GSDME, MFAP5, OPHN1, PHLDA3, GOLGA8M, TIAM2, BMPR2, GNS, FAM171B, TRPC6, CPA4, C1QTNF9, FGFBP2, RGS20, PROKR1, MINDY2, ADCY2, CEP170B, TMEM117, RASAL2, RAI14, CAPZA2, SEPTIN4, RNF182, CD63, PPP1R1A, SLC25A16, GARRE1, OTUD7B, TMEM178A, ENAH, CLIP4, ZNF676, EVA1A, SLC26A2, KIF13A, RETREG2, SGCE, WWC2, NSG1, TIMP2, EMP1, ATP2B4, COL25A1, MARCHF2, PLBD2, SLC25A4, ARNT2, VPS41, SLC8A1, ENTPD1, TRMT9B, NAT16, C11orf87, SLIT3, LEFTY1, CALU, ENTHD1, PSAP, RNF144B, AKAP19, PARVA, RERGL, TTYH3, IGF2BP2, BRI3, EVI5, SCN1B, SLC25A13, NUAK1, CPA2, SFTPC, MAPK8IP1, RAB9A, SCHIP1, BICD1, MAP4K3, ETNPPL, SNX24, ANKRD7, NPBWR1, ERAS, FAT2, IGSF8, TCEAL4, TCEAL9, MOGAT1, GALNT11, PCBP4, AMPH, CCR10, FBLN5, TP53INP1, GIPC1, ZNF729

Column: JEV-5-31295-s004.xlsx-Sheet1-CellMiner_Address
Caption: Nanoparticle analysis sheds budding insights into genetic drivers of extracellular vesicle biogenesis  Click here for additional data file
Genes (125): IFIT1, UBE2D4, KMO, NCF4, CXCL10, PTPRO, IRF5, FLOT2, CD86, OPA3, TLR7, TYMP, FOXP2, CCL5, ASXL3, PATL2, SAMD9L, ANKRD12, CRMP1, CCR2, RAP2C, POLR1G, NLRC5, IFNE, TRPC3, OAS2, NDUFS5, PCP4, CHRNB2, RSAD2, SNCAIP, ENPP6, MX1, SAMHD1, TNFSF10, CXCL9, FOXO3, TCP1, CCDC39, ADAR, KHDRBS1, PIM2, IFI44L, DNAJC4, SFTPA1, PARP14, MX2, TRIP13, IFI6, LTF, EIF2AK2, CX3CR1, MSTN, LRRN2, RBBP4, BSCL2, NLRP7, MYRFL, ACOXL, MS4A1, BRCC3, TXNDC5, EPSTI1, SPAAR, TMEM132E, PRDM1, PPP1R14B, DOK6, CACNG4, CXCR6, OASL, MAGEA9, FCER2, PROB1, GPD1, ISG15, GRIA4, ID2, RGS4, CD274, LRRTM3, ASB15, PARP9, IGK, ZBP1, CDCA8, STAT1, JCHAIN, IL10RA, HELZ2, MMP23B, EOLA2, IRF9, RIGI, XAF1, IFI27, CRYBB1, CEND1, EMD, TRIM69, CARNS1, IFIH1, FAM89B, NTRK3, CD177, CTNNA3, ADPRS, PVALB, ZNF727, HAVCR2, IRAK1, SSTR3, TAGLN2, CSF2RB, IRF7, NTMT2, CIMAP1B, LEFTY2, RBBP7, TNFRSF18, TNFRSF17, RBM38, DAPP1, ITGB7, MAF

Column: JEV-5-31295-s008.xlsx-Sheet1-CellMiner_Address
Caption: Nanoparticle analysis sheds budding insights into genetic drivers of extracellular vesicle biogenesis  Click here for additional data file
Genes (124): CHPF2, DNAH9, NDUFA7, ACP3, TRIM4, ASTL, ASAH2B, WDR83, GMIP, ZNF746, LAMTOR4, BHMT, NUPR2, THBD, ARL4A, RET, AP4M1, DLD, AP1S1, IL20, BCAT2, CCDC83, ZFP42, TRIM24, NME8, CASP2, ANKRD35, C18orf63, DGKI, ZNF282, RFXANK, HSPB8, ZNF474, TARP, CACNA1E, NAT1, ZNF277, UBXN10, TREM2, SH3TC1, EGLN3, MSRB1, MUCL1, IDH2, NUP210L, PDE6C, CUX1, GPER1, EPHX2, UNC5CL, PTH2R, PLPPR1, MOSPD3, SGCG, POP7, PPP1R35, ARL11, C11orf21, TMEM160, TSPAN32, BET1, ISOC2, EPHA6, PRKAR1B, ZNHIT1, WDR83OS, IL1R2, PRKRIP1, ABCA12, C19orf38, TIGD6, RGS22, ZNF425, RPL3L, GTPBP10, TMEM205, RYR2, SLC26A2, DYNAP, TRIR, SELENBP1, NR1H4, FGF23, NEFM, CC2D1A, AQP9, MFSD6L, ZNF398, ZSCAN25, TPK1, SLC5A8, TDRD1, CA12, TBXAS1, FIS1, ADAD1, TIMM29, TSC22D4, MAN2B1, SLC12A9, KCNG2, KMT2E, SAA4, MEPCE, ASIC2, BATF, DNAJB13, SCAMP5, FBXW9, LRG1, CD244, B3GNT8, GNB2, SPATA19, CLDND2, CCL23, DUSP9, FAM185A, NOTCH1, RAD9B, PPP6R1, TDRD9, ZNF862, CCDC146

Column: JEV-5-31295.nxml--Gene_symbol
Caption: content and the ExoCarta repository (52,59–61). Gene product functions listed in Tables I and **II**  Gene products correlating with large vesicle quantityTLN2AMPHTIAM2CYTH3TIMP2ARHGDIAOPHN1MAPK8IP1CD151SH3BP4ACTG1VPS41ALS2DYNC1H1MY09BSCRN1ANXA5GNAI1ACTN1SYDE1ENAHGPRC5BSNTA1LPHN2HGSIGF2RSPIRE 1SDC3AP1S2COTL1AP2A2GIPC1RAB32ATP2B4SEC23A
Genes (33): HGS, DYNC1H1, SCRN1, GIPC1, SH3BP4, CYTH3, TLN2, GNAI1, GPRC5B, AP2A2, AMPH, SYDE1, SNTA1, SEC23A, TIAM2, OPHN1, ANXA5, ACTN1, AP1S2, ARHGDIA, COTL1, RAB32, SDC3, ADGRL2, MAPK8IP1, VPS41, CD151, ALS2, ATP2B4, ENAH, TIMP2, IGF2R, ACTG1
